Gene lists read by software from the paper's tables and supplementary files (Rummagene). Names were converted to human gene symbols, whatever the organism studied; row order is not kept.

Genes (35): NDUFA5 NDUFC1 COX6C CROT AFMID NR1H4 OXCT1 SLC25A32 BHMT2 MRPL10 DLAT SMPD2 SLC38A3 UQCRFS1 SURF1 AUH PPARGC1B NDUFAF4 GADD45GIP1 HMGCLL1 LRPPRC NCOA1 CSAD MRPL11 SLC35A3 FDFT1 MRPL48 NDUFA8 MMACHC RHBG MRPL22 TSFM CHKB SMPD1 NDUFA9
Column: Table1.xlsx-Table_S4-Unnamed_73
Caption: Click here for additional data file

Genes (34): LRPPRC NDUFA7 NDUFAF6 SLC31A1 FTCD MRPL20 ACSF3 NDUFA8 MRPS28 MED14 MRPL28 FDFT1 DHFR GSTM1 MKKS DHTKD1 ATP5PB NDUFAB1 MRPL54 SLC13A5 DLAT SURF1 THEM4 SLC38A4 SLC19A3 IDH3A BCKDHB NUBPL AACS MRPS7 MMACHC PPARGC1B DBT CD36
Column: Table1.xlsx-Table_S4-Unnamed_74
Caption: Click here for additional data file

Genes (31): CHKB COX8A NCOA2 NDUFAF2 TIMMDC1 AMT SLC33A1 COXFA4 DECR1 MRPL22 DHTKD1 MCEE GPAM NDUFS8 ACADM AUH DLAT NDUFA7 DECR2 FA2H NDUFAF6 HSP90AA1 SMPD2 SLC12A3 IDH3A RHBG MRPL11 DYNC2I2 UQCRQ PNPO MRPL58
Column: Table1.xlsx-Table_S4-Unnamed_75
Caption: Click here for additional data file

Genes (33): AASS TSFM NDUFA3 ACAD9 SLC12A1 UQCRQ NDUFAF7 NDUFS7 PPT2 ESRRA CYCS INMT MRPL45 DBT TIMMDC1 PPARGC1A SLC35A1 SPTLC1 PTCD3 MRPL30 DHFR MED13 MED14 GK ACADS SLC12A2 AUH GLUD1 PIP5K1B COX8A MRPS27 NDUFA6 MRPL55
Column: Table1.xlsx-Table_S4-Unnamed_76
Caption: Click here for additional data file

Genes (33): DLAT MRPL24 ST3GAL6 UCK1 NDUFA5 SLC35A3 RGL1 NDUFS6 ACADL CS PPARGC1A NDUFAF7 NDUFC2 MCEE MRPS6 NCOA1 NDUFAF1 SLC12A3 NDUFAF4 DBT HIBCH SLC16A10 MMAA NDUFA6 MRPS24 SPTLC1 ATP5F1B SLC25A15 GK ACAD9 MRPS26 PPARGC1B NDUFA2
Column: Table1.xlsx-Table_S4-Unnamed_77
Caption: Click here for additional data file

Genes (33): SLC2A9 NDUFS5 MMAA NDUFC1 TCN2 SPTLC1 NDUFAB1 DLAT HMOX2 ELOVL7 PPARGC1A SLC35A1 PSMA4 NDUFC2 LPIN1 MRPS25 PSTK SPTLC3 AASS MKKS NDUFA5 NDUFAF4 MRPL46 NDUFA1 AGK NUBPL FDFT1 SLC31A1 ACADL MRPL22 RXRA SQLE COX20
Column: Table1.xlsx-Table_S4-Unnamed_78
Caption: Click here for additional data file

Genes (29): LPIN2 NDUFAF5 SMPD1 NDUFAB1 NDUFS4 NUBPL ADI1 SLC35A3 ATP5PB TST ACADL FA2H AASS DYNLL2 COX6C MRPL58 SLC4A9 ACAD8 HAO2 PPARGC1B HIBCH COXFA4 MRPS22 PTGR1 NDUFC1 NFYC DECR1 MRPS27 SLC33A1
Column: Table1.xlsx-Table_S4-Unnamed_79
Caption: Click here for additional data file

Genes (28): G6PC3 IVD COXFA4 NDUFS3 NDUFA3 GLUD1 MRPS23 SLC31A1 NDUFS8 SLC12A1 PSTK ST3GAL3 MRPS5 CYP7B1 BCKDHA HIBCH NDUFAF2 ATP5PB NDUFAF5 MRPS24 PPARGC1B GK NR1H4 CD36 PAH LRPPRC PDE6D SPTLC3
Column: Table1.xlsx-Table_S4-Unnamed_80
Caption: Click here for additional data file

Genes (29): NDUFAF6 UCK1 ACAD8 GSTM1 PSTK SLC33A1 NDUFAF2 SMPD1 OGDH SLC16A10 PPARGC1A CYCS ACADM NR1D1 ACSF3 MRPL43 NDUFS2 MRPL49 EXOC7 MMAA NDUFA2 NDUFS8 NDUFA3 MED28 SLCO3A1 ASPG ST3GAL3 NDUFS7 BHMT2
Column: Table1.xlsx-Table_S4-Unnamed_81
Caption: Click here for additional data file

Genes (29): NDUFS6 SLC25A10 ACAD8 SLCO4C1 RAB11FIP3 NDUFAF3 FDFT1 BCKDHB BCKDHA NDUFS7 SLC2A9 CD36 MRPS22 HADHB GPAM NDUFA2 MRPS21 AGK NDUFS1 TCN2 SIRT3 CYCS CHKB NDUFA1 SLC12A1 ACSF3 UQCRQ ACADS PPT2
Column: Table1.xlsx-Table_S4-Unnamed_82
Caption: Click here for additional data file

Genes (29): COX6C ACADM AMT HAGH HADHA BHMT2 SLC4A9 NUP35 BCKDHA NDUFAF1 MRPL44 NCOA1 PPT2 NDUFAF3 MOCS2 NDUFA1 MRPL47 MRPS23 SLC16A10 EEF1E1 PPARGC1B NFYC NDUFS6 NDUFAF7 NR1D1 SLC19A2 ADI1 CDK8 NDUFS5
Column: Table1.xlsx-Table_S4-Unnamed_83
Caption: Click here for additional data file

Genes (31): NDUFAF4 INMT BBS2 LRPPRC MRPL49 GSTM1 NCOA2 SLCO3A1 NDUFS5 BCAT1 DHFR GPAM ACADS SLC22A8 NDUFAF1 G6PC3 DPYS PAH TFB2M NR1H4 L2HGDH SLC2A9 BDH2 MRPL53 BCKDHB SREBF1 COX20 RGL1 BHMT2 NDUFS4 COX6C
Column: Table1.xlsx-Table_S4-Unnamed_84
Caption: Click here for additional data file

Genes (29): ELOVL5 MRPL50 CHKB PTCD3 SLC26A4 SPHK2 SLCO3A1 COX20 SLCO4C1 BDH1 LRPPRC NDUFS4 AMT MRPS21 NCOA1 CS DLD SLC4A9 NDUFS3 BCKDHB NDUFAB1 MRPL48 OGDH PPT2 NDUFAF6 SLC25A15 NR1D1 MTMR14 LPIN1
Column: Table1.xlsx-Table_S4-Unnamed_85
Caption: Click here for additional data file

Genes (29): UQCRQ MRPL47 NDUFAF2 NDUFAF6 NCOA2 INMT NCOA3 SLC22A7 PPARD LPIN2 HEXB MRPL51 ALB G6PC3 NR1D1 SLCO4C1 NDUFS3 ACSF3 MRPS7 RAB3IP FA2H ASPA PPT2 ELOVL2 PSMA4 MED21 NDUFS2 AMT RGL1
Column: Table1.xlsx-Table_S4-Unnamed_86
Caption: Click here for additional data file

Genes (26): NDUFB9 MOCS2 ADK NDUFS1 NDUFAF7 SLC28A1 DYNC2I2 ACSF2 SLCO3A1 SLC26A7 SLC25A15 LPIN1 EXOC6 TST INMT SPHK2 DHFR BCAT2 TFB2M GBF1 CYP7B1 CYCS GLUD1 UQCRQ AGPS NDUFS2
Column: Table1.xlsx-Table_S4-Unnamed_87
Caption: Click here for additional data file

Genes (26): NDUFAF7 MRPL48 IFT122 CDK8 HAGH NDUFB8 PSMA4 LPIN2 SLCO4C1 MED28 GPT ELOVL5 IVD NUP35 FA2H ALDH9A1 PPARA UCK1 NDUFAF4 NDUFS1 SLC25A15 NDUFAF1 DPYS MED29 MRPL45 SLC26A6
Column: Table1.xlsx-Table_S4-Unnamed_88
Caption: Click here for additional data file

Genes (25): GPAM HADHB SLC22A8 TST L2HGDH COX20 ELOVL2 DDC MED28 HAGH MRPL22 MRPS6 ALB PYGL MRPS7 TCN2 ASAH2 HEXB ASPG GLUD1 PSMA4 NDUFAF5 NDUFAF4 NDUFB7 MRRF
Column: Table1.xlsx-Table_S4-Unnamed_89
Caption: Click here for additional data file

Genes (24): ECHS1 HADHA PPT2 SLC26A7 DLD TST CSAD HADHB NDUFB6 MRPL30 AHCY IVD ADI1 DYNC2I2 MRPL46 SLC26A4 UCK1 L2HGDH ADK SLC25A10 NDUFAB1 NDUFAF5 PRKAA2 ELOVL7
Column: Table1.xlsx-Table_S4-Unnamed_90
Caption: Click here for additional data file

Genes (23): NDUFAF2 RGL1 PSMA2 PPARD PYGL ASPG MRPL45 TCN2 DYNLL2 MRPS35 DLD NUP35 NDUFB5 PAH EEF1E1 NDUFAB1 AKR1D1 ECSIT CYCS SLC22A7 CYP7B1 BDH2 HAAO
Column: Table1.xlsx-Table_S4-Unnamed_91
Caption: Click here for additional data file

Genes (22): SLC28A1 BDH1 NDUFB4 LPIN1 MRPS6 SLC22A8 OGDH MED29 IVD SLC25A10 MED24 DLD ADI1 NDUFAF3 ODC1 CSAD MRPS33 HSD17B4 NDUFB9 MRPS5 NDUFAF2 PFAS
Column: Table1.xlsx-Table_S4-Unnamed_92
Caption: Click here for additional data file

Genes (22): EEF1E1 MRPL43 SGMS2 NDUFAF3 MED21 SLC26A6 DLST ECSIT SLC26A4 MRPL46 BDH1 NDUFB8 MRPS34 MED28 LPIN2 PAH ASPG AACS CYCS ASPA CYB5R5 ATP5F1A
Column: Table1.xlsx-Table_S4-Unnamed_93
Caption: Click here for additional data file

Genes (20): DYNLL2 HADHB CYCS SULT1C2 SLC25A10 BCAT1 NDUFAF1 NDUFB7 AGPS PDHB MTF1 AACS MRPS31 SIRT3 PPT2 SLC22A7 BCAT2 OGDH HSD17B7 NDUFB3
Column: Table1.xlsx-Table_S4-Unnamed_94
Caption: Click here for additional data file

Genes (19): MED21 SLC28A1 NDUFB6 EEF1E1 PPM1K COX20 PPT2 PRXL2B DLD ACHE MRPS30 PPARA ALDH9A1 MRPL44 SMPD2 ETFDH MRPS5 NDUFAF1 HADHA
Column: Table1.xlsx-Table_S4-Unnamed_95
Caption: Click here for additional data file

Genes (17): AGPS NDUFB2 MOCS2 MTIF3 SLC26A6 NDUFB5 COX20 MGLL MRPL53 DDC MED14 BCAT1 HSD17B10 MRPL43 RXRA BDH2 ASPA
Column: Table1.xlsx-Table_S4-Unnamed_96
Caption: Click here for additional data file

Genes (15): DDO BCAT2 DLD PPARA SIRT3 MRPS9 DLST PPARD MOCS3 AHCY SC5D MCEE MRPL54 NDUFB4 MED24
Column: Table1.xlsx-Table_S4-Unnamed_97
Caption: Click here for additional data file

Genes (14): ALDH9A1 RXRA PAPSS1 ASPA ATP5F1A HAAO BDH1 ASAH2 UQCR11 SMPD1 GK MRPL50 MRPL44 DPYS
Column: Table1.xlsx-Table_S4-Unnamed_98
Caption: Click here for additional data file

Genes (15): SRM NDUFB3 MED21 NCAN BCAT2 MRPL58 RFK MTMR14 UQCR10 ECHS1 DDC AGK ODC1 MRPL53 MRPL51
Column: Table1.xlsx-Table_S4-Unnamed_99
Caption: Click here for additional data file

Genes (15): DLST PSMB7 EXOC6 MRPS9 ALDH9A1 LYPLA1 HEXB NCAN ETFDH AHCY AKR1D1 PNPLA8 PTCD3 PDHB AGPS
Column: Table1.xlsx-Table_S4-Unnamed_100
Caption: Click here for additional data file

Genes (15): CEP63 ADK HSD17B4 PSMB5 COX5A GBF1 HAAO DDC NDUFB2 PPARA PDHB NFYC CHST7 HEXB MRPL50
Column: Table1.xlsx-Table_S4-Unnamed_101
Caption: Click here for additional data file

Genes (15): GPT MGLL PDPR DLST PPARA SGMS2 ODC1 CBS BBS10 TPI1 PPM1K NR1H4 ADK MAPK14 AHCY
Column: Table1.xlsx-Table_S4-Unnamed_102
Caption: Click here for additional data file

Genes (16): PSMB1 PYGL GPT DLST TTC8 MRRF MRPL51 ELOVL5 ETNPPL HSD17B10 PPARD RXRA PGAM2 HAAO HSD17B7 UQCR11
Column: Table1.xlsx-Table_S4-Unnamed_103
Caption: Click here for additional data file

Genes (16): RXRA PRKAA2 D2HGDH SLC25A21 PYGM PRXL2B FIG4 ELOVL7 PDHB ODC1 UQCR10 ELOVL2 CSAD EXOC3 ASAH2 PAPSS2
Column: Table1.xlsx-Table_S4-Unnamed_104
Caption: Click here for additional data file

Genes (16): PYGL NDUFA9 NUDT7 PPM1K PTGR1 EXOC6 PGAM2 DLST ECSIT ECHS1 MRPS35 PDHB SC5D RXRA DDO PCBD1
Column: Table1.xlsx-Table_S4-Unnamed_105
Caption: Click here for additional data file

Genes (15): COX5A NDUFA8 GK AKR1D1 MRPS33 HSD17B10 CSAD PFAS MED28 PDHB GPAM SC5D CEP63 CKB PAPSS1
Column: Table1.xlsx-Table_S4-Unnamed_106
Caption: Click here for additional data file

Genes (15): PPM1K AACS HSD17B4 NDUFA7 GLB1L PDPR HADHB PNPLA7 AADAT PPARA PSMB7 PAPSS2 MRPS34 ECSIT LDLR
Column: Table1.xlsx-Table_S4-Unnamed_107
Caption: Click here for additional data file

Genes (15): GK PNPLA8 LPCAT3 RXRA HSD17B10 SGMS2 DDO FAH MRRF PSMB4 PFAS DCTN3 GCHFR SMPD2 TIMMDC1
Column: Table1.xlsx-Table_S4-Unnamed_108
Caption: Click here for additional data file

Genes (15): MTRF1L PSMB5 PAPSS2 D2HGDH AGK NDUFA6 HADHA SUOX MRPS31 MED14 HSD17B7 NFYC CRAT AACS PAPSS1
Column: Table1.xlsx-Table_S4-Unnamed_109
Caption: Click here for additional data file

Genes (15): PECR ASS1 DDO PRKAA2 SMPD2 MTIF2 NDUFA9 CBS PRXL2B PSMA4 NR1H4 PNPLA8 MCEE SRM NDUFA5
Column: Table1.xlsx-Table_S4-Unnamed_110
Caption: Click here for additional data file

Genes (15): MDH2 IMPA1 ETNPPL LCLAT1 GNMT NDUFA8 MRPS30 MRPS35 PSMB1 RXRA PSMB7 NFYC BDH2 PAPSS1 TRMT112
Column: Table1.xlsx-Table_S4-Unnamed_111
Caption: Click here for additional data file

Genes (15): MTIF3 ALDH4A1 SLC25A21 BDH1 NDUFA7 TM7SF2 PSMB7 PSMB5 NR1H4 SMPD1 IDH3G MRPS33 FIG4 MED14 SC5D
Column: Table1.xlsx-Table_S4-Unnamed_112
Caption: Click here for additional data file

Genes (15): MRPL54 MRPS34 CBS FADS2 ETNPPL NUBPL MCEE PCBD1 GSTZ1 RFK PSMB5 GK TIMMDC1 NUDT7 MED21
Column: Table1.xlsx-Table_S4-Unnamed_113
Caption: Click here for additional data file

Genes (15): NQO1 NDUFA6 PNPLA7 COXFA4 CERT1 MED13 BCKDK LYPLA1 MRPL55 GPAM DCTN3 CBS PSMB1 NUDT7 IVD
Column: Table1.xlsx-Table_S4-Unnamed_114
Caption: Click here for additional data file

Genes (15): DPYD RXRA PSMC5 CHST7 AADAT SMPD1 NUDT19 NDUFA5 PSMB1 SLC25A21 GLB1L GPAM NDUFA3 AGK MRPS31
Column: Table1.xlsx-Table_S4-Unnamed_115
Caption: Click here for additional data file

Genes (14): MRPL58 ENPP6 MTIF2 PNPLA8 SLC25A21 GATM NDUFA2 GSR PCBD1 MDH2 ETNK2 RFK TPI1 AGPS
Column: Table1.xlsx-Table_S4-Unnamed_116
Caption: Click here for additional data file

Genes (16): SPHK2 TMLHE HADH PDE6D L2HGDH CKB IDH3G LYPLA1 NFYC MRPS30 CRAT LPCAT3 FAH ADSS1 NDUFA1 PCBD1
Column: Table1.xlsx-Table_S4-Unnamed_117
Caption: Click here for additional data file

Genes (16): SUOX GGT1 NUBPL CHST7 ELOVL5 COX6C PPARA L2HGDH AADAT CKB PNPLA2 UROC1 ETNK1 PTCD3 NR1H4 MTIF3
Column: Table1.xlsx-Table_S4-Unnamed_118
Caption: Click here for additional data file

Genes (16): ASS1 FAH LRPPRC ELOVL2 AADAT PHYH PECR CRAT CTH MRPL54 DLD COXFA4 TPI1 ETNPPL GADD45GIP1 PPARA
Column: Table1.xlsx-Table_S4-Unnamed_119
Caption: Click here for additional data file

Genes (16): MRPL55 DGAT2 SPHK2 LCLAT1 GBF1 ECHS1 PECR DLD PDP2 SUOX NDUFA3 GNMT PGAM1 PSMC2 GSR FIG4
Column: Table1.xlsx-Table_S4-Unnamed_120
Caption: Click here for additional data file

Genes (16): TM7SF2 TTC8 ASS1 SUCLA2 NDUFA2 MGLL FABP3 PGAM2 RXRA MSMO1 NDUFAB1 PGAM1 PCYT2 FAH ASAH2 ALDH4A1
Column: Table1.xlsx-Table_S4-Unnamed_121
Caption: Click here for additional data file

Genes (15): GNMT SCLY NDUFA1 PGAM2 SUOX MRPL58 LCLAT1 GSTP1 ITPK1 ACOT11 GSTZ1 PPARD FADS2 NDUFAB1 NUDT7
Column: Table1.xlsx-Table_S4-Unnamed_122
Caption: Click here for additional data file

Genes (14): ECHS1 AGMAT ITPK1 TM7SF2 ELOVL7 CDO1 BCKDK COX6C GPAM PDE6D CERT1 ASS1 ACOT12 ATP5F1A
Column: Table1.xlsx-Table_S4-Unnamed_123
Caption: Click here for additional data file

Genes (12): LRPPRC ETNK2 ALDH4A1 NUDT19 PSMC5 ACOT13 ODC1 PCNT ASAH2 MED29 FADS2 GNMT
Column: Table1.xlsx-Table_S4-Unnamed_124
Caption: Click here for additional data file

Genes (12): ALDH3A2 AGMAT LPCAT3 MED28 GSTZ1 PTCD3 GATM DLST PDP2 ENPP6 NUDT19 ATP5F1A
Column: Table1.xlsx-Table_S4-Unnamed_125
Caption: Click here for additional data file

Genes (12): ENPP6 ETNK1 HADHB ODC1 GBF1 PHOSPHO1 TMLHE BCKDK SUCLA2 SGMS2 HADH ALDH4A1
Column: Table1.xlsx-Table_S4-Unnamed_126
Caption: Click here for additional data file

Genes (12): UROC1 PAPSS2 GGT1 MAPK14 CRAT GPD2 GCHFR DLST HADH GSTZ1 PSMC5 NDUFAB1
Column: Table1.xlsx-Table_S4-Unnamed_127
Caption: Click here for additional data file

Genes (12): PNPLA2 TTC8 SGMS2 ITPKB PSMC1 GGT1 BCKDK PHYH PAPSS1 GPD1 HADHA GATM
Column: Table1.xlsx-Table_S4-Unnamed_128
Caption: Click here for additional data file

Genes (11): TMLHE B9D2 DGAT2 CTH PAPSS1 PECR FADS1 PSMB7 MED24 PSMC5 DPEP1
Column: Table1.xlsx-Table_S4-Unnamed_129
Caption: Click here for additional data file

Genes (10): SLC27A2 UROC1 PSMA4 PHYH PSMC2 PSMB7 MSMO1 GATM PSMB4 PCYT2
Column: Table1.xlsx-Table_S4-Unnamed_130
Caption: Click here for additional data file

Genes (9): PSMC6 PRXL2B CTH NDUFAB1 BDH2 ACOT11 LCLAT1 DGAT2 IDI1
Column: Table1.xlsx-Table_S4-Unnamed_131
Caption: Click here for additional data file

Genes (9): ABHD3 SCLY PSMB5 TM7SF2 BDH1 ACOT12 PSMC2 TMLHE PCYT2
Column: Table1.xlsx-Table_S4-Unnamed_132
Caption: Click here for additional data file

Genes (10): ACOT13 NDUFAB1 UROC1 MED21 FADS2 INSIG2 PSMB1 ACOT11 CDO1 PSMA2
Column: Table1.xlsx-Table_S4-Unnamed_133
Caption: Click here for additional data file

Genes (9): ACOT12 SC5D INSIG1 ALDH3A2 PSMC4 SCLY IVD MED21 OSBP
Column: Table1.xlsx-Table_S4-Unnamed_134
Caption: Click here for additional data file

Genes (10): NUDT19 LPL CKB DPYD ACOT13 CTH PHOSPHO1 TIMMDC1 CDO1 MTF1
Column: Table1.xlsx-Table_S4-Unnamed_135
Caption: Click here for additional data file

Genes (9): ALDH3A2 MDH1 GPD2 LDLR IVD PSMC2 ABHD5 ENPP6 AGPS
Column: Table1.xlsx-Table_S4-Unnamed_136
Caption: Click here for additional data file

Genes (9): GPD1 HADH GK GPD2 DPYD ACACB TIMMDC1 NDUFAB1 ADSS1
Column: Table1.xlsx-Table_S4-Unnamed_137
Caption: Click here for additional data file

Genes (9): GGT1 L2HGDH AGPS GPD1 TPK1 ACAT1 MDH1 SCLY DPEP1
Column: Table1.xlsx-Table_S4-Unnamed_138
Caption: Click here for additional data file

Genes (9): EBP CDO1 FADS1 SLC27A2 MDH2 DPEP1 ADSS1 GK PPARA
Column: Table1.xlsx-Table_S4-Unnamed_139
Caption: Click here for additional data file

Genes (8): PHYH THEM4 L2HGDH PLCB1 AADAT SLC27A2 TPK1 IDI1
Column: Table1.xlsx-Table_S4-Unnamed_140
Caption: Click here for additional data file

Genes (8): IDI1 MDH2 AGK ABHD3 KDSR MOCS1 PPARA DGAT2
Column: Table1.xlsx-Table_S4-Unnamed_141
Caption: Click here for additional data file

Genes (8): PCYT2 AADAT DLD INSIG2 ABHD3 SRD5A2 GLYCTK PLCB1
Column: Table1.xlsx-Table_S4-Unnamed_142
Caption: Click here for additional data file

Genes (8): INSIG1 MOCS1 GSS MGLL ACOT11 AGK LPL EPHX2
Column: Table1.xlsx-Table_S4-Unnamed_143
Caption: Click here for additional data file

Genes (8): ACOT12 GLYCTK AGL DHCR24 DLD LPL ALOX12 PPARD
Column: Table1.xlsx-Table_S4-Unnamed_144
Caption: Click here for additional data file

Genes (7): ABHD5 GSR ALOX12 GSS CRLS1 ACOT13 ECHS1
Column: Table1.xlsx-Table_S4-Unnamed_145
Caption: Click here for additional data file

Genes (5): ASAH2 ACACB ALDH3A2 ACSF3 NR1H4
Column: Table1.xlsx-Table_S4-Unnamed_146
Caption: Click here for additional data file

Genes (6): GSTP1 ATP5F1A FMO1 PLAAT3 COQ7 ACAT1
Column: Table1.xlsx-Table_S4-Unnamed_147
Caption: Click here for additional data file

Genes (6): ODC1 ATP5F1A EBP GPD2 COQ5 FMO2
Column: Table1.xlsx-Table_S4-Unnamed_148
Caption: Click here for additional data file

Genes (7): DLST COQ3 PMVK THEM4 ODC1 GPD1 LRPPRC
Column: Table1.xlsx-Table_S4-Unnamed_149
Caption: Click here for additional data file

Genes (7): ESRRA SGMS2 DLST DPEP1 THEM4 COQ2 GNMT
Column: Table1.xlsx-Table_S4-Unnamed_150
Caption: Click here for additional data file

Genes (8): AMACR SGMS2 GATM SRD5A2 FIG4 SLC27A2 FDPS PAPSS2
Column: Table1.xlsx-Table_S4-Unnamed_151
Caption: Click here for additional data file

Genes (8): GATM PAPSS2 PAPSS1 ALB PSMC5 IDH1 SRD5A2 IDI1
Column: Table1.xlsx-Table_S4-Unnamed_152
Caption: Click here for additional data file

Genes (8): PSMC5 LYRM4 ABHD3 PAPSS1 PSMB7 PI4KA IDH1 EPHX2
Column: Table1.xlsx-Table_S4-Unnamed_153
Caption: Click here for additional data file

Genes (8): AADAC PSMB7 EPHX2 CRLS1 LYRM4 INSIG2 DEGS1 PSMB5
Column: Table1.xlsx-Table_S4-Unnamed_154
Caption: Click here for additional data file

Genes (8): NMNAT1 ACSF3 AADAC PRXL2B INSIG1 DHCR7 CRLS1 PSMB1
Column: Table1.xlsx-Table_S4-Unnamed_155
Caption: Click here for additional data file

Genes (8): ACSF3 DEGS2 COQ7 LPL PSMB5 SC5D NMNAT1 ETNK2
Column: Table1.xlsx-Table_S4-Unnamed_156
Caption: Click here for additional data file

Genes (8): CKB PSMB1 PSMC1 SLC25A1 ETNK1 COQ7 COQ6 ALOX12
Column: Table1.xlsx-Table_S4-Unnamed_157
Caption: Click here for additional data file

Genes (6): LPCAT3 ACADVL ABHD5 COQ5 TIMMDC1 SC5D
Column: Table1.xlsx-Table_S4-Unnamed_158
Caption: Click here for additional data file

Genes (7): MDH1 PIK3C2G ACACB CDK8 CKB COQ3 PSMC2
Column: Table1.xlsx-Table_S4-Unnamed_159
Caption: Click here for additional data file

Genes (8): TIMMDC1 FMOD ACAT1 COQ2 CRAT GK GM2A COQ3
Column: Table1.xlsx-Table_S4-Unnamed_160
Caption: Click here for additional data file

Genes (8): VKORC1L1 EBP CPT2 TPK1 COQ2 CRAT AMACR MDH1
Column: Table1.xlsx-Table_S4-Unnamed_161
Caption: Click here for additional data file

Genes (8): PECR VKORC1L1 ME1 PMVK PI4KA AMACR MDH2 GK
Column: Table1.xlsx-Table_S4-Unnamed_162
Caption: Click here for additional data file

Genes (8): THEM4 ALB PECR CHRM3 LBR AADAT DHCR7 TPK1
Column: Table1.xlsx-Table_S4-Unnamed_163
Caption: Click here for additional data file

Genes (7): ALDH1L1 DEGS2 PI4KA AMN HACL1 GLYCTK MDH2
Column: Table1.xlsx-Table_S4-Unnamed_164
Caption: Click here for additional data file

Genes (7): SLC25A1 CERS6 DEGS1 AADAT GSS SRD5A2 TPMT
Column: Table1.xlsx-Table_S4-Unnamed_165
Caption: Click here for additional data file

Genes (7): GPX1 ACADVL AGL AGK EPHX2 DHCR7 HNMT
Column: Table1.xlsx-Table_S4-Unnamed_166
Caption: Click here for additional data file

Genes (7): DEGS2 PIK3C2G LCLAT1 GSR CRLS1 GLYCTK GPX4
Column: Table1.xlsx-Table_S4-Unnamed_167
Caption: Click here for additional data file

Genes (7): CPT2 ACSF3 GSS NR1H4 TM7SF2 HMGCS1 SLC25A1
Column: Table1.xlsx-Table_S4-Unnamed_168
Caption: Click here for additional data file

Genes (7): AGL FADS2 ACADVL APOA4 ME1 FMO1 COQ7
Column: Table1.xlsx-Table_S4-Unnamed_169
Caption: Click here for additional data file

Genes (7): ACSF2 GPCPD1 NR1H4 FMO2 AMN PIK3C2G UROD
Column: Table1.xlsx-Table_S4-Unnamed_170
Caption: Click here for additional data file

Genes (7): LRPPRC PIK3C2A CERS6 COQ5 FMO1 MMUT MPC1
Column: Table1.xlsx-Table_S4-Unnamed_171
Caption: Click here for additional data file

Genes (6): GNMT SLC25A17 GPX1 IYD FMO2 CDK8
Column: Table1.xlsx-Table_S4-Unnamed_172
Caption: Click here for additional data file

Genes (7): LRPPRC PIK3CA CPT2 MPC2 AGMAT COQ3 GPX4
Column: Table1.xlsx-Table_S4-Unnamed_173
Caption: Click here for additional data file

Genes (7): HMGCS1 ME1 GNMT NUDT19 PCCA FIG4 COQ2
Column: Table1.xlsx-Table_S4-Unnamed_174
Caption: Click here for additional data file

Genes (8): GATM AGMAT ACOX2 NUDT13 AMACR LBR APOA4 FADS1
Column: Table1.xlsx-Table_S4-Unnamed_175
Caption: Click here for additional data file

Genes (7): PSMC5 FIG4 ACOX1 PI4KA CERS6 NUDT12 MMUT
Column: Table1.xlsx-Table_S4-Unnamed_176
Caption: Click here for additional data file

Genes (7): EHHADH CSGALNACT1 PSMC6 DHCR7 GPX1 GATM LSS
Column: Table1.xlsx-Table_S4-Unnamed_177
Caption: Click here for additional data file

Genes (8): DEGS2 SLC25A17 PSMC5 DGAT2 PCCB EPM2A LYRM4 GPX4
Column: Table1.xlsx-Table_S4-Unnamed_178
Caption: Click here for additional data file

Genes (8): FABP3 AADAC SLC25A1 PCYT2 DGAT2 PIK3CA MVD HMGCS1
Column: Table1.xlsx-Table_S4-Unnamed_179
Caption: Click here for additional data file

Genes (8): PCYT2 ACOX3 APOA1 PCCA ACADVL LYRM4 NMNAT1 DIO1
Column: Table1.xlsx-Table_S4-Unnamed_180
Caption: Click here for additional data file

Genes (8): ETNK2 AGPAT5 APOA4 DIO1 ACOX2 PIK3C2G IPMK AADAC
Column: Table1.xlsx-Table_S4-Unnamed_181
Caption: Click here for additional data file

Genes (8): NMNAT1 IPMK PIK3CB PIPOX PSMC4 ACOX1 PRKAA2 GPCPD1
Column: Table1.xlsx-Table_S4-Unnamed_182
Caption: Click here for additional data file

Genes (8): PIPOX MMUT NAXE EHHADH GM2A PPM1L ETNK2 PSMC2
Column: Table1.xlsx-Table_S4-Unnamed_183
Caption: Click here for additional data file

Genes (7): PCCB CIAPIN1 CPT2 SLC25A17 MINPP1 HPGD ETNK1
Column: Table1.xlsx-Table_S4-Unnamed_184
Caption: Click here for additional data file

Genes (7): ME1 HSD17B12 SMS PIK3CA LPCAT3 CRAT MVD
Column: Table1.xlsx-Table_S4-Unnamed_185
Caption: Click here for additional data file

Genes (7): HMGCR PCCA ACOX3 SLC27A2 PECR PSMC2 LBR
Column: Table1.xlsx-Table_S4-Unnamed_186
Caption: Click here for additional data file

Genes (7): PFKFB2 AMN HSD17B11 AGPAT5 ACOX2 CRAT CHRM3
Column: Table1.xlsx-Table_S4-Unnamed_187
Caption: Click here for additional data file

Genes (7): CERS6 SLC26A1 AGPAT1 ACOX1 PECR ALDH1L1 PRKAA2
Column: Table1.xlsx-Table_S4-Unnamed_188
Caption: Click here for additional data file

Genes (7): MVK TPMT GPX1 AGPAT3 EHHADH CHRM3 FECH
Column: Table1.xlsx-Table_S4-Unnamed_189
Caption: Click here for additional data file

Genes (8): GPX4 PPM1L LMF1 INSIG2 HNMT ALDH1L1 CHDH ABHD3
Column: Table1.xlsx-Table_S4-Unnamed_190
Caption: Click here for additional data file

Genes (8): HMGCL HSD17B12 LCLAT1 HMGCS1 TPMT ABHD3 PCCB INSIG1
Column: Table1.xlsx-Table_S4-Unnamed_191
Caption: Click here for additional data file

Genes (8): HMGCR OXCT1 HNMT TM7SF2 INSIG1 GLO1 APOA4 MVD
Column: Table1.xlsx-Table_S4-Unnamed_192
Caption: Click here for additional data file

Genes (8): PDSS2 HSD17B11 LCLAT1 GPCPD1 GLO1 ACOX3 GMPS FADS2
Column: Table1.xlsx-Table_S4-Unnamed_193
Caption: Click here for additional data file

Genes (8): AK2 AGPAT1 GMPS PDSS1 ABHD10 TM7SF2 TNFRSF21 MMUT
Column: Table1.xlsx-Table_S4-Unnamed_194
Caption: Click here for additional data file

Genes (8): SEC24A PRKAA2 ITPR1 FADS2 AK2 AGPAT3 LSS UROD
Column: Table1.xlsx-Table_S4-Unnamed_195
Caption: Click here for additional data file

Genes (8): GSTT2 MPC1 LMF1 SLC25A17 PPM1L MMAA ITPR1 ABHD10
Column: Table1.xlsx-Table_S4-Unnamed_196
Caption: Click here for additional data file

Genes (8): UROD IYD ITPR2 GSTT2 HSD3B2 HMGCL PIK3CA HSD17B12
Column: Table1.xlsx-Table_S4-Unnamed_197
Caption: Click here for additional data file

Genes (8): CYP4B1 OXCT1 MPC2 HMGCR MRI1 MPC1 ITPR2 PCCA
Column: Table1.xlsx-Table_S4-Unnamed_198
Caption: Click here for additional data file

Genes (8): HSD17B11 IYD ACOX2 PDSS2 GSTT1 MRI1 APOC3 NUDT19
Column: Table1.xlsx-Table_S4-Unnamed_199
Caption: Click here for additional data file

Genes (8): MPC2 ACOX1 AGPAT1 PDSS1 GSTT1 SGPP1 AK4 NUDT13
Column: Table1.xlsx-Table_S4-Unnamed_200
Caption: Click here for additional data file

Genes (8): NUDT12 AGPAT3 GALC UQCRH EHHADH MMAA OSBP AK4
Column: Table1.xlsx-Table_S4-Unnamed_201
Caption: Click here for additional data file

Genes (8): HSD3B2 NUDT19 LMF1 CSGALNACT1 ACAT1 VAPA ABHD5 PCCB
Column: Table1.xlsx-Table_S4-Unnamed_202
Caption: Click here for additional data file

Genes (8): MVD PMVK UQCRH CHP1 HMGCL CYP4B1 VAPB EPM2A
Column: Table1.xlsx-Table_S4-Unnamed_203
Caption: Click here for additional data file

Genes (8): DGAT2 SGPP1 NUDT13 OXCT1 ESD ACOX3 GLB1 ACAT1
Column: Table1.xlsx-Table_S4-Unnamed_204
Caption: Click here for additional data file

Genes (8): AGPAT5 PGK1 ESD GALC PCYT2 SARDH PDSS2 FADS1
Column: Table1.xlsx-Table_S4-Unnamed_205
Caption: Click here for additional data file

Genes (8): THEM4 NUDT12 CHPT1 DIO1 PRKAA2 PGK1 PDSS1 VAPB
Column: Table1.xlsx-Table_S4-Unnamed_206
Caption: Click here for additional data file

Genes (8): THEM4 NADK GLB1 EPM2A MVK IPMK SEC24A P4HB
Column: Table1.xlsx-Table_S4-Unnamed_207
Caption: Click here for additional data file

Genes (8): KDSR PPM1L MMAA SARDH DGAT2 SRD5A2 LPIN1 PIPOX
Column: Table1.xlsx-Table_S4-Unnamed_208
Caption: Click here for additional data file

Genes (8): HSD17B12 LPIN2 MINPP1 GOT1 PCYT2 CHPT1 NADK HSD3B2
Column: Table1.xlsx-Table_S4-Unnamed_209
Caption: Click here for additional data file

Genes (7): LPIN1 DIO1 CYP4B1 HMGCR AGXT2 SRD5A2 SMS
Column: Table1.xlsx-Table_S4-Unnamed_210
Caption: Click here for additional data file

Genes (7): SLC27A2 AGXT2 LPIN2 IPMK HSD17B11 APOC3 UROS
Column: Table1.xlsx-Table_S4-Unnamed_211
Caption: Click here for additional data file

Genes (6): PFKFB2 AGPAT1 PIPOX SGPP1 GOT2 UROS
Column: Table1.xlsx-Table_S4-Unnamed_212
Caption: Click here for additional data file

Genes (6): SLC26A1 GOT2 GALC AGPAT3 PHKB NAXE
Column: Table1.xlsx-Table_S4-Unnamed_213
Caption: Click here for additional data file

Genes (6): PHKB GGCT VAPA MINPP1 LMF1 FECH
Column: Table1.xlsx-Table_S4-Unnamed_214
Caption: Click here for additional data file

Genes (6): MLXIPL DHCR24 GLB1 INSIG2 HMGCL SMS
Column: Table1.xlsx-Table_S4-Unnamed_215
Caption: Click here for additional data file

Genes (6): SARDH SLC27A2 ABHD3 G6PC3 GGCT OXCT1
Column: Table1.xlsx-Table_S4-Unnamed_216
Caption: Click here for additional data file

Genes (6): PDSS2 CHPT1 UQCRQ MLXIPL GLO1 PFKFB2
Column: Table1.xlsx-Table_S4-Unnamed_217
Caption: Click here for additional data file

Genes (6): SLC26A1 PDSS1 ASMT P4HB UQCRQ ACO2
Column: Table1.xlsx-Table_S4-Unnamed_218
Caption: Click here for additional data file

Genes (6): DHCR7 ALB FECH GMPS SEC24A LPIN1
Column: Table1.xlsx-Table_S4-Unnamed_219
Caption: Click here for additional data file

Genes (6): LPIN2 INSIG2 AK2 ACO2 MMAA SLC25A1
Column: Table1.xlsx-Table_S4-Unnamed_220
Caption: Click here for additional data file

Genes (5): HSD3B2 DHCR7 ABHD3 ALAS2 ITPR1
Column: Table1.xlsx-Table_S4-Unnamed_221
Caption: Click here for additional data file

Genes (5): COX4I1 SLC25A1 INSIG1 CYP4B1 GSTT2
Column: Table1.xlsx-Table_S4-Unnamed_222
Caption: Click here for additional data file

Genes (5): ALAS2 ETFA GMPR APOC3 GMPS
Column: Table1.xlsx-Table_S4-Unnamed_223
Caption: Click here for additional data file

Genes (5): SGPP2 PIK3C2G AK2 COX4I1 MRI1
Column: Table1.xlsx-Table_S4-Unnamed_224
Caption: Click here for additional data file

Genes (5): ETFA ITPR1 ETFB AK4 SGPP1
Column: Table1.xlsx-Table_S4-Unnamed_225
Caption: Click here for additional data file

Genes (5): SQOR ABHD5 GALC GSTT2 PIK3C2G
Column: Table1.xlsx-Table_S4-Unnamed_226
Caption: Click here for additional data file

Genes (5): ETFB ITPR2 VAPB IDH3B UQCRH
Column: Table1.xlsx-Table_S4-Unnamed_227
Caption: Click here for additional data file

Genes (5): ACAT1 MRI1 GLB1 SQOR ME1
Column: Table1.xlsx-Table_S4-Unnamed_228
Caption: Click here for additional data file

Genes (5): ESD FTCD SARDH PGM2 AK4
Column: Table1.xlsx-Table_S4-Unnamed_229
Caption: Click here for additional data file

Genes (5): SPR PGK1 ABHD5 UPP2 CHPT1
Column: Table1.xlsx-Table_S4-Unnamed_230
Caption: Click here for additional data file

Genes (5): GM2A SLC37A4 LPIN1 THEM4 UQCRH
Column: Table1.xlsx-Table_S4-Unnamed_231
Caption: Click here for additional data file

Genes (5): IDH3B IDH3A ACAT1 LPIN2 NADK
Column: Table1.xlsx-Table_S4-Unnamed_232
Caption: Click here for additional data file

Paper: PMC9893022 (part 7 of 7)
